Paper: PMC3108840
Gene lists read by software from the paper's tables and supplementary files (Rummagene). Names were converted to human gene symbols, whatever the organism studied; row order is not kept.

Column: M110.007294.nxml--Gene_Name
Caption: Conversely, the 44 cell-surface glycoproteins unique to the metastatic ML2 cells (**Table IV**)  Cell-surface N-linked glycoproteins overexpressed in ML2 cellsSLC3A2ACADVLACSL3ATAD3BBSGCALRCAP1CCDC47CDCP1COL6A1COL29A1KARSNUP85TECRDSG1GPIGPR89CGPD2ILVBLKCNB1LRRC15MARCKSMAVSMOSPD2MYO7BNPC1NUP50DCHS2PNNJUPPOSTNPTPN1RANGAP1POLR1ERPN1RUVBL1SLC38A2SAMM50SCN1ASPTLC1STXBP3TOMM70ASLC14A2ATP6V1A
Genes (44): ACADVL ACSL3 ATAD3B ATP6V1A BSG CALR CAP1 CCDC47 CDCP1 COL6A1 COL6A5 DCHS2 DSG1 GPD2 GPHRB GPI HACL2 JUP KARS1 KCNB1 LRRC15 MARCKS MAVS MOSPD2 MYO7B NPC1 NUP50 NUP85 PNN POLR1E POSTN PTPN1 RANGAP1 RPN1 RUVBL1 SAMM50 SCN1A SLC14A2 SLC38A2 SLC3A2 SPTLC1 STXBP3 TECR TOMM70
